Paper: PMC13506082
Source: Rummagene, which extracts columns of genes from supplementary tables. Genes are given as human symbols even where the study used another organism, and not in the table's order.

Column: pnas.2534903123.sapp.pdf-0-JDPs; pnas.2534903123.sapp.pdf-4-Unnamed_1; pnas.2534903123.sapp.pdf-5-Unnamed_1
Genes (6): DNAJB6, DNAJB5, DNAJB2, DNAJA1, DNAJA2, DNAJB1

Column: pnas.2534903123.sapp.pdf-4-Unnamed_0
Genes (10): DNAJB5, HSPA1B, DNAJB2, DNAJB6, DNAJA1, DNAJB1, HSPA6, DNAJA2, HSPA8, HSPA1A

Column: pnas.2534903123.sapp.pdf-5-Unnamed_0
Genes (7): DNAJB5, DNAJB1, HSPA8, DNAJA1, DNAJB6, DNAJB2, DNAJA2
